Paper: PMC9418098
Source: Rummagene, which extracts columns of genes from supplementary tables. Genes are given as human symbols even where the study used another organism, and not in the table's order.

Column: 18_2022_Article_4516.nxml--Interacting_proteins
Caption: differences or examining the physiological significance. These “low-throughput” functional studies are listed in Table **3**  Overview of “low-throughput” studies in which targeted APOE protein–protein interactions were investigated and characterized for their biological functionNonmitochondrialA2MAPPABCA1HPTNOS1CDC37 ECSIT PDCD4 ST13SNCAMitochondrialATP5A/BUQCRC1/2 CYC1GRP75VDAC1
Genes (8): HSPA9, ABCA1, VDAC1, APP, MRS2, A2M, SNCA, NOS1
